Paper: PMC11545199
Gene lists read by software from the paper's tables and supplementary files (Rummagene). Names were converted to human gene symbols, whatever the organism studied; row order is not kept.

Column: 12958_2024_1311_MOESM2_ESM.docx-0-Primers
Genes (20): SUCLA2, GPI, SLC3A2, PDHA1, LDHA, SLC31A1, IDH1, DLAT, SLC7A11, SDHA, MDH1, FDX1, FH, NCOA4, ENO1, TFRC, DLD, GPX4, CS, HK2
